Paper: PMC10277651 (part 3 of 3)
Source: Rummagene, which extracts columns of genes from supplementary tables. Genes are given as human symbols even where the study used another organism, and not in the table's order.

Column: Table_5.xlsx-U87-diff-q-val-0_05-FC-2_gene_--gene_id
Caption: Click here for additional data file
Genes (1532): ABAT, ABCA2, ABCB4, ABCC2, ABCC6, ABCF2, ABHD14B, ACAP1, ACBD4, ACBD7, ACER2, ACOD1, ACP7, ACSL3, ACSM3, ACSM5, ACTC1, ACTG2, ACTN3, ACTRT3, ACVRL1, ADAM20, ADAM28, ADAMTS14, ADAMTS15, ADAMTS2, ADAMTS3, ADAMTS4, ADAMTSL4, ADCY8, ADGRA2, ADGRB2, ADGRB3, ADGRL3, ADHFE1, ADPRM, ADRA1B, ADRA2A, ADSS1, AGER, AGTR1, AHI1, AK5, AK7, AKAP5, AKR1B1, AKR1B15, AKR1C1, AKR1C2, AKR1C3, ALDH18A1, ALDH1A2, ALDH1L2, ALDH2, ALDOC, ALKBH8, ALOXE3, ALPK2, AMDHD1, AMDHD2, AMIGO1, AMN1, AMOT, AMPD2, ANG, ANKDD1A, ANKRD31, ANKS1B, ANO8, AOC2, AOC3, APOBEC3D, APOLD1, ARF4, ARFGAP1, ARG2, ARHGAP28, ARHGAP44, ARHGAP6, ARHGAP9, ARHGEF17, ARHGEF19, ARHGEF25, ARMC6, ARMCX4, ARRDC4, ARTN, ARVCF, ASAP3, ASB16, ASIC1, ASIC3, ASNS, ASPH, ASPHD1, ASPRV1, ATF4, ATF5, ATP1A2, ATP1B2, ATP6V1B1, ATP6V1C1, ATP6V1G2, ATP8B4, ATRIP, AUNIP, AURKC, AVIL, AZI2, AZIN2, B3GALT5, B3GNT7, B4GALT1, BACH1, BANK1, BBLN, BCAN, BCL2A1, BCL2L11, BCL6, BDH1, BEAN1, BEST3, BET1L, BEX4, BLM, BMF, BMP3, BMP6, BMPER, BRCA1, BRI3BP, BRINP1, BRIP1, BRMS1, BRSK1, BSN, BTC, BTG2, BTN3A1, BTN3A2, BTN3A3, BUB1B-PAK6, BYSL, C10orf95, C11orf71, C11orf96, C12orf43, C14orf132, C16orf86, C17orf100, C19orf38, C19orf81, C1QL1, C1QL4, C1QTNF2, C1QTNF3, C1orf198, C20orf202, C5AR2, C6orf62, C8orf44-SGK3, C8orf82, CA9, CABP1, CACNA1G, CACNB1, CACNG7, CADM1, CADM2, CADM3, CALB2, CALY, CAMK2A, CAMTA2, CAPN3, CAPS, CAPS2, CASP2, CBLN3, CCAR1, CCBE1, CCDC121, CCDC137, CCDC138, CCDC183, CCDC33, CCDC62, CCDC81, CCDC85C, CCDC86, CCDC89, CCDC9, CCL26, CCND1, CCNE2, CCNG2, CCT2, CD163, CD2, CD226, CD24, CD34, CD72, CD83, CDC25A, CDC45, CDC6, CDCA4, CDCP1, CDH23, CDHR3, CDHR4, CDK18, CDK5R2, CDKN1A, CDKN1B, CDKN1C, CDKN2D, CDR2, CDS1, CEBPD, CEMIP, CENPM, CENPP, CENPS, CENPU, CEP135, CFAP184, CFAP206, CFAP44, CFAP96, CFB, CGB8, CGNL1, CH25H, CHAC1, CHAC2, CHAF1A, CHAF1B, CHAMP1, CHMP1B, CHMP6, CHPF, CHRDL1, CHRM2, CHRM3, CHST1, CHST10, CHSY3, CIMAP1B, CIMAP1C, CIMAP3, CKB, CLCF1, CLCN6, CLCNKA, CLDN14, CLDN2, CLDN7, CLDND2, CLEC18B, CLEC2A, CLIC3, CLN6, CLSPN, COA3, COA7, COG6, COL11A1, COL11A2, COL19A1, COL1A2, COL21A1, COL28A1, COL3A1, COL4A3, COL9A2, COLEC10, COQ8A, CPN2, CPNE9, CPZ, CRB1, CREB3L3, CRELD1, CROT, CRPPA, CRYAB, CRYL1, CRYM, CSDC2, CSF3, CSGALNACT1, CSRP2, CSRP3, CTF1, CTH, CTNNA2, CTNS, CTPS1, CTRL, CTSO, CTXN1, CUL7, CXCL2, CXXC4, CYP11A1, CYP19A1, CYP1B1, CYP27B1, CYP2E1, CYP39A1, CYP3A5, CYTIP, DAB2, DACH1, DACT3, DAPK1, DAPL1, DAZL, DBP, DCLK2, DCLRE1A, DCLRE1B, DCT, DCTPP1, DDIAS, DDIT3, DDIT4, DDIT4L, DDX20, DDX28, DDX31, DDX39A, DDX52, DDX56, DEDD2, DENND3, DEPP1, DERL3, DES, DGAT2, DGCR8, DHCR24, DHCR7, DHODH, DHRS1, DHX34, DHX37, DHX58, DIRAS1, DIRAS2, DISP2, DKK1, DKKL1, DLG2, DLG4, DLL1, DLX2, DLX6, DMGDH, DMKN, DNAAF3, DNAH2, DNAI1, DNAI3, DNAJC1, DNAJC9, DNHD1, DNM3, DOK3, DOLK, DOT1L, DPYSL4, DRC3, DRC7, DRC8, DRD4, DRGX, DTL, DUOXA1, DUS3L, DUSP1, DUSP6, DUSP8, E2F2, E2F8, EAF2, ECM2, EDNRB, EEF1AKMT3, EFNA3, EGF, EGLN3, EGR2, EHD1, EID3, EIF4A2, ELANE, ELF3, ELL2, ELL3, ELOVL5, ENC1, ENPP2, ENPP3, EPB41, EPB41L4A, EPC2, EPHA5, EPHB3, ERBB4, EREG, ERFL, ESCO2, ESM1, ESRRB, ETS1, EVI2B, EVL, EVX2, EXD3, EXO1, EXO5, EXOC1L, EXOC6, EXOG, EXOSC2, EXOSC3, EXOSC4, F11R, F2RL2, FADS2, FAIM2, FAM111B, FAM114A1, FAM117A, FAM124A, FAM131C, FAM167B, FAM169A, FAM193B, FAM219A, FAM222A, FAM228A, FAM229A, FAM8A1, FANCM, FASN, FBLN2, FBXL15, FBXL8, FBXO10, FBXO2, FBXO28, FBXO32, FCGR2A, FCRLA, FDFT1, FDX2, FEN1, FERRY3, FGD3, FGF11, FGF12, FHIT, FHL2, FIBCD1, FICD, FKBP7, FLCN, FLI1, FLVCR2, FN3K, FOSB, FOSL1, FOXN3, FOXO4, FOXRED2, FRMD7, FRY, FSAF1, FSIP1, FXN, FXYD1, FZD1, FZD7, G0S2, GAB2, GABARAPL1, GABBR1, GABRA2, GABRB1, GABRR2, GADL1, GALNT15, GALNT16, GARIN1A, GAS2, GATA3, GATM, GBP2, GBP4, GBP5, GCG, GCKR, GCNT3, GDF15, GDPD5, GDPGP1, GEMIN4, GEN1, GFPT1, GGT5, GINS1, GINS2, GINS4, GIPR, GJD3, GLI1, GLRX2, GMNC, GNAL, GNAO1, GNAT2, GNG7, GNRH1, GOLGA2, GOLGA8N, GOLGA8Q, GOLGA8R, GOLT1B, GP1BB, GPATCH4, GPC2, GPC5, GPM6A, GPR150, GPR155, GPR173, GPR75, GPRASP1, GPRC5A, GPRC5B, GPRIN3, GPT, GRB7, GRHL1, GRID2, GRIK1, GRIK2, GRIN2A, GRIN3A, GRIP2, GRM1, GRM8, GRWD1, GSDMB, GSG1, GSTA4, GTF2H1, GUCA1B, H1-0, H1-10, H2AC8, H2BC21, H2BK1, H4C4, H4C5, H4C8, HAND2, HAPLN2, HAS3, HBEGF, HCFC1R1, HDAC5, HEATR3, HEATR5A, HECA, HELLS, HERPUD1, HES1, HES6, HES7, HESX1, HGH1, HHIPL1, HILPDA, HK2, HLF, HLX, HMGCR, HMGCS1, HNRNPM, HOPX, HOXD1, HOXD12, HOXD3, HR, HSBP1L1, HSD11B1, HSD11B1L, HSD17B6, HSP90B1, HSPA2, HSPA4L, HSPA5, HSPB3, HSPG2, HTRA4, HYAL1, ICAM5, ID1, ID4, IDH2, IDI1, IER3, IFITM1, IFT20, IGFN1, IKBKE, IL12RB1, IL15, IL17B, IL18R1, IL1B, IL1R1, IL20RB, IL21R, IL24, IL4I1, IMP3, IMPA2, INAFM1, ING1, ING4, INHBE, INKA2, INPP5D, INPP5J, INSC, INSIG1, INTS9, IRX5, ISL1, ISM1, ISYNA1, ITGA10, ITGA9, JAG2, JAK3, JAM2, JMY, KALRN, KAZALD1, KBTBD8, KCNA4, KCNAB2, KCNAB3, KCND2, KCNE2, KCNE3, KCNE4, KCNH7, KCNIP2, KCNIP4, KCNJ9, KCNK2, KCNK6, KCNMB4, KCNN3, KCNQ4, KCNT2, KDELR2, KDELR3, KDM7A, KDM8, KDR, KIAA0825, KIAA1755, KIF24, KIF5A, KIFC2, KIZ, KLC4, KLF17, KLF2, KLF4, KLF8, KLF9, KLHDC7B, KLHL21, KLHL24, KLHL31, KLKB1, KLRC3, KRABD1, KRT15, KRT16, KRT34, KRT75, KRT8, KRTAP4-1, KYAT1, L3MBTL1, L3MBTL2, LAMB3, LAMC3, LANCL2, LAYN, LBH, LBP, LCMT2, LDAF1, LDB2, LDB3, LDHD, LENG8, LEPR, LGI1, LGI4, LHB, LHPP, LHX9, LIF, LIN7B, LINGO2, LIPC, LIPE, LIPG, LMAN1, LMCD1, LMLN, LMO4, LMOD1, LMTK3, LNP1, LOC105372704, LONRF2, LONRF3, LOX, LOXL4, LRAT, LRGUK, LRMDA, LRP1B, LRP2BP, LRRC1, LRRC4, LRRC46, LSAMP, LSG1, LSMEM1, LSP1, LTBP2, LURAP1L, LVRN, LY6D, LY6G5C, LYAR, LYPD3, LYRM9, LYVE1, MACROD1, MAD2L1BP, MAF, MAGED1, MAGEF1, MAGEH1, MAK16, MAML3, MAOA, MAP2, MAP3K7CL, MAP3K8, MAP6D1, MAPK13, MAPK8IP2, MAPT, MARCHF1, MARCHF4, MARS2, MAST1, MATN2, MBOAT4, MCEE, MCF2L2, MCHR1, MCL1, MCM10, MCM2, MCM3, MCM4, MCM5, MCM7, MDGA2, MDM2, ME3, MED17, MED8, MEDAG, MEF2C, MEGF6, MEIG1, MELTF, MILR1, MINAR1, MINDY4, MISP, MISP3, MKNK2, MLXIPL, MMACHC, MMP28, MMS22L, MRM2, MRPL1, MSC, MSH2, MSMO1, MST1, MT1E, MT1F, MT1G, MT1M, MTARC2, MTBP, MTERF1, MTFR2, MTHFD2, MTHFD2L, MTSS1, MTTP, MTUS2, MUC1, MUL1, MVD, MXD3, MXI1, MXRA8, MYLK2, MYO15A, MYO18B, MYO7B, MYOG, MYOM1, MYOZ2, MYRF, N4BP2L1, NAALADL2, NADK2, NAMPT, NAPRT, NAT1, NAT10, NAT14, NAT16, NAV3, NBAS, NCAM2, NCAPG, NCBP1, NCF2, NCOA5, NDNF, NEBL, NEUROD1, NFATC4, NFE2, NFIL3, NFKB2, NFKBIB, NFRKB, NHSL1, NID1, NIFK, NIP7, NKPD1, NLN, NLRP3, NMB, NME5, NOL11, NOL4, NOL8, NOL9, NOP14, NOP16, NOP2, NOP53, NOP56, NOTUM, NPAS1, NPAS3, NPFFR1, NPIPB15, NPR3, NR0B1, NR4A1, NR4A2, NR4A3, NRCAM, NRG3, NRN1, NRP2, NRROS, NT5M, NTN5, NTNG2, NTSR1, NUDT18, NUFIP1, NUP35, NUTM2A, NUTM2D, NXF3, NXNL2, NXPH3, NXPH4, NYAP1, ODAD1, ODAPH, ODC1, OMP, OPN4, OR2AG2, ORC1, ORC5, OSBPL7, OSCAR, OTUD1, OTUD6B, OVGP1, OXTR, P2RY4, P3H2, PADI1, PAGE2B, PAK1IP1, PAK6, PALB2, PALM2AKAP2, PAPPA2, PAPSS2, PAQR6, PAQR9, PASK, PBDC1, PCBP3, PCDH10, PCDH15, PCDH18, PCDHGB7, PCED1A, PCED1B, PCK2, PCSK4, PDCD4, PDCL3, PDE12, PDE1C, PDE3B, PDE4A, PDF, PDGFRB, PDIA5, PDK4, PDRG1, PDSS1, PDZD7, PELI1, PELI2, PER1, PERM1, PEX39, PFAS, PGM2L1, PGM3, PGRMC2, PHF24, PHGDH, PHKG1, PHLPP2, PHYHIP, PIANP, PIERCE1, PIERCE2, PIH1D2, PIK3IP1, PIM1, PINX1, PIP5KL1, PIPOX, PIR, PKD1L2, PLAT, PLAU, PLCD4, PLCE1, PLCXD2, PLD1, PLD6, PLEKHA7, PLEKHF1, PLPP3, PLXNA2, PLXNB3, PLXND1, PNCK, PNO1, PNPLA7, PNRC1, POFUT2, POLR1A, POLR1B, POLR1G, POLR3B, POLR3D, POMK, POU2F2, POU3F2, PPAN, PPARGC1B, PPFIA3, PPFIA4, PPL, PPM1H, PPM1J, PPM1K, PPM1L, PPP1R10, PPP1R13L, PPP1R3E, PPP1R3G, PPP1R9A, PPP4R4, PRCD, PRIM1, PRKN, PRMT6, PROB1, PROC, PROK2, PRPH, PRR18, PRR22, PRR36, PRRC1, PRRT1, PRRT2, PRSS27, PRSS35, PRSS53, PRX, PSAT1, PSD2, PSD4, PSMC3IP, PSME3, PTAFR, PTCH1, PTER, PTPRF, PTPRH, PYCR1, PYCR3, PYY, QPCTL, QRICH2, RAB11FIP4, RAB15, RAB17, RAB26, RAB33A, RAB36, RAB37, RAB3A, RAC3, RAD51AP2, RAD51C, RALGPS1, RANBP3L, RAPGEF3, RAPGEF4, RAPGEF5, RASA4, RASA4B, RASEF, RASSF4, RBL1, RBM24, RBM38, RBM43, RBM44, RBM45, RBM46, RBMS3, RCN3, RCOR2, RDM1, REEP6, REM2, REP15, REPS2, RFPL4B, RFTN2, RHBDL1, RHBDL2, RHCE, RHOBTB1, RIMBP3, RIOX1, RMI1, RNASE4, RND2, RND3, RNF122, RNF208, RNF6, RORB, RORC, RPAP2, RPF2, RPS10, RPS6KA2, RPTN, RPUSD1, RRP1, RRP15, RRP36, RRP9, RRS1, RSPH4A, RSRP1, RTBDN, RTN2, RUMY2, RUSF1, RYR1, S100Z, S1PR2, S1PR5, SAMD14, SAMD15, SAMD5, SAP25, SAT1, SAXO4, SAXO5, SCARF2, SCD, SCG2, SCGB2B2, SCLY, SCN1A, SDHAF1, SDK2, SEC16B, SEC23A, SEC24A, SEC31B, SELENBP1, SEMA3B, SEMA4G, SEMA6B, SEPTIN1, SEPTIN4, SERPINA5, SERPINB2, SERPINB3, SERPINB4, SERPINB8, SERPIND1, SERPINH1, SERTAD1, SERTAD4, SESN3, SETD5, SETMAR, SF3B4, SFR1, SGCA, SGCG, SGK2, SH2B3, SH2D3C, SH2D5, SH3BGR, SH3YL1, SHBG, SHISAL1, SHLD3, SIAH2, SIGLEC9, SIM1, SLC12A5, SLC12A8, SLC14A2, SLC15A2, SLC16A6, SLC17A5, SLC1A1, SLC1A2, SLC1A5, SLC22A14, SLC22A17, SLC24A3, SLC25A19, SLC25A23, SLC25A41, SLC26A8, SLC26A9, SLC27A1, SLC29A2, SLC29A4, SLC2A12, SLC2A3, SLC2A4, SLC33A2, SLC35F1, SLC36A1, SLC43A2, SLC44A4, SLC48A1, SLC4A3, SLC4A5, SLC5A12, SLC5A3, SLC6A12, SLC6A6, SLC6A9, SLC7A11, SLC7A5, SLC9A9, SLCO2B1, SLFN13, SLIT3, SLITRK3, SMIM10L2B, SMIM14, SMOX, SMTN, SMTNL2, SNAI1, SNAI2, SNCG, SOAT2, SOCS2, SOD2, SORBS1, SORCS2, SOX15, SP5, SPAAR, SPACA6, SPAG4, SPARC, SPATA4, SPATA45, SPEF1, SPHK1, SPICE1, SPIN2B, SPINT2, SPMIP1, SPOCK2, SPOCK3, SPOUT1, SPRY4, SPTBN2, SPTBN4, SQLE, SRGAP2C, SRGAP3, SSBP2, SSX1, ST6GALNAC3, ST8SIA1, ST8SIA4, STAC2, STAR, STARD4, STARD5, STAT4, STAT5A, STING1, STK32C, STON1, STON2, STX1A, STXBP6, SURF2, SYCE1L, SYCP2, SYNDIG1, SYNM, SYP, SYT13, SYT7, TACR1, TACSTD2, TAF9B, TAGLN, TAS2R19, TAS2R20, TAS2R31, TBC1D8B, TBX19, TBX6, TCEA2, TCF21, TCF24, TCIM, TCP11L2, TDRD12, TEKT2, TEKTIP1, TELO2, TENM2, TENT5B, TENT5C, TESK2, TEX10, TEX19, TFAP2A, TFAP2E, TGFB2, TGFB3, TGFBR3L, TGFBRAP1, TGS1, THAP2, THEMIS2, TIAM2, TIGAR, TIGIT, TIMP3, TIPIN, TKT, TLCD5, TLE2, TLR10, TLR3, TM4SF1, TMC1, TMCC2, TMED6, TMEM106A, TMEM119, TMEM129, TMEM132B, TMEM143, TMEM178A, TMEM190, TMEM200A, TMEM200B, TMEM214, TMEM217, TMEM225B, TMEM243, TMEM263, TMEM269, TMEM270, TMEM39A, TMEM45A, TMEM59L, TMEM79, TMEM86B, TMEM8B, TMOD1, TMOD4, TMPRSS15, TMT1A, TNF, TNFAIP6, TNFRSF10C, TNFRSF10D, TNFRSF12A, TNFRSF13C, TNFRSF9, TNFSF14, TNNC1, TNNI3, TOE1, TOGARAM2, TOR4A, TP53I3, TPD52L1, TPST2, TPTEP2-CSNK1E, TRABD2B, TRAPPC9, TRIB3, TRIM26, TRIM69, TRIQK, TRMT10C, TRMT6, TRMT61A, TRNP1, TRPM3, TRPV1, TSC22D3, TSEN2, TSHZ2, TSLP, TSNAXIP1, TSPAN1, TSPAN10, TSPAN13, TSPAN15, TSPAN33, TSPAN7, TTBK2, TTC23L, TTC3, TTC32, TTC39A, TTLL3, TUB, TVP23A, TWIST1, TWNK, TXNIP, TXNRD1, TZMP1, UBE2V1, UBR7, UCN2, UCP3, UHRF1, ULBP1, ULK1, UMPS, UNC5B, UNC5CL, UPB1, URB2, USP43, UTP14A, UTP15, UTP20, VAMP1, VAMP2, VAMP7, VASN, VCAM1, VEGFD, VGLL3, VILL, VMA12, VMAC, VNN1, VSIG8, VTN, VWCE, VWF, WAS, WDCP, WDR4, WDR49, WDR74, WDR77, WDR81, WIPI1, WNT2B, WNT7B, WTAP, XBP1, XRCC2, XYLB, YJEFN3, YPEL2, YPEL3, YPEL4, ZBED5, ZBTB22, ZBTB5, ZBTB7C, ZC2HC1C, ZC3H12A, ZC3H12B, ZC3H4, ZC3H6, ZC3HAV1L, ZCCHC7, ZDHHC11, ZDHHC24, ZFC3H1, ZFP36L1, ZHX1-C8orf76, ZNF107, ZNF124, ZNF195, ZNF232, ZNF25, ZNF268, ZNF319, ZNF324B, ZNF354B, ZNF367, ZNF385B, ZNF439, ZNF460, ZNF467, ZNF469, ZNF48, ZNF480, ZNF512B, ZNF546, ZNF550, ZNF551, ZNF555, ZNF587, ZNF587B, ZNF599, ZNF619, ZNF641, ZNF678, ZNF710, ZNF766, ZNF772, ZNF778, ZNF782, ZNF786, ZNF79, ZNHIT2, ZP1, ZSCAN16, ZSCAN25, ZWINT
